Paper: PMC4349611
Source: Rummagene, which extracts columns of genes from supplementary tables. Genes are given as human symbols even where the study used another organism, and not in the table's order.

Column: 12610_2013_Article_18.nxml--Unnamed_3
Caption: processes such as cell cycle regulation, apoptosis, aging and cancer [77–79]. Animals lacking the PRDX**1**  Distribution of the known antioxidant enzymes in subcellular compartment of human spermatozoaPRDX1PRDX2PRDX3PRDX6SPTRX1SPTRX2TRX-like 2TGR
Genes (6): NME8, PRDX1, PRDX2, PRDX3, PRDX5, PRDX6

Column: 12610_2013_Article_18.nxml--Unnamed_5
Genes (6): NME8, PRDX2, PRDX3, PRDX5, PRDX6, TXNDC2

Column: 12610_2013_Article_18.nxml--Unnamed_6
Genes (6): NME8, PRDX1, PRDX2, PRDX3, PRDX6, TXNDC2
